Gene lists read by software from the paper's tables and supplementary files (Rummagene). Names were converted to human gene symbols, whatever the organism studied; row order is not kept.

Genes (7): ALCAM CD44 CDH1 GAPDH NID1 VIM ZEB1
Column: main.nxml--Gene
Caption: (4309155; Thermo Fischer). The sequences of oligonucleotides used as qPCR primers are listed in **Table 1**  Oligonucleotides Used for qPCRGAPDHNID1CDH1VIMZEB1MDR1CD44CD166

Paper: PMC6468198
